Gene lists read by software from the paper's tables and supplementary files (Rummagene). Names were converted to human gene symbols, whatever the organism studied; row order is not kept.

Genes (62): CXCL8, SULT1A1, LTA, CXCL10, CCL4, DNER, IL10, TGFA, IL10RB, CCL11, IL17A, CCL2, TNFRSF9, SIRT2, CX3CL1, CXCL1, CCL3, CCL20, TNFSF12, CD244, CCL23, IL17C, CST5, TNFSF11, TNFSF10, IL12B, FGF19, AXIN1, CCL28, CCL13, TNF, CDCP1, IL6, CD5, CCL25, CD40, CXCL9, VEGFA, CCL8, IFNG, CD6, CSF1, CXCL11, IL18, TNFSF14, HGF, ADA, S100A12, CCL19, CD274, MMP10, KITLG, CD8A, STAMBP, CXCL5, SLAMF1, LIFR, CXCL6, NTF3, OSM, TNFRSF11B, IL7
Column: ADVS-8-2101222-s002.xlsx-Sheet1-Measurement; ADVS-8-2101222-s006.xlsx-Sheet1-Unnamed_0; ADVS-8-2101222-s001.xlsx-Sheet1-Unnamed_0; ADVS-8-2101222-s009.xlsx-Sheet1-Unnamed_0
Caption: Supplemental Table 8  Click here for additional data file

Genes (77): IL7, TNFRSF9, KITLG, LTA, DNER, IL6, CST5, VEGFA, TGFA, GDNF, TNF, IFNG, CDCP1, CD5, CCL20, NTF3, CXCL5, CCL23, CD274, IL10, CCL25, ADA, CCL2, CD244, IL18, CCL19, OSM, CXCL8, SULT1A1, AXIN1, TNFSF11, CXCL1, ARTN, IL13, CSF1, TNFSF14, IL17A, TNFSF10, LIF, IL17C, SIRT2, S100A12, CXCL10, NRTN, CXCL9, FGF19, CD8A, CXCL6, TNFSF12, IL20RA, IL2, LIFR, SLAMF1, CCL3, TSLP, IL33, IL2RB, CCL7, IL10RB, HGF, IL4, CD40, CX3CL1, CCL8, CD6, CXCL11, TNFRSF11B, CCL4, CCL28, IL12B, IL10RA, IL5, MMP10, NGF, CCL11, CCL13, STAMBP
Column: ADVS-8-2101222-s008.xlsx-LOD-Assay
Caption: Supplemental Table 7  Click here for additional data file

Paper: PMC8420376
